Paper: PMC5739658
Gene lists read by software from the paper's tables and supplementary files (Rummagene). Names were converted to human gene symbols, whatever the organism studied; row order is not kept.

Column: oncotarget-08-105553-s004.xlsx-Sheet1-Supplementary_Table_3_Target_of_three_miRNA_signature_in_BLCA_patients
Caption: Targetscan. A total of 853 target genes were included in the two data sets (**Supplementary Tables 3**)
Genes (849): A1CF, ABCG4, ABL2, ABTB2, ACOX1, ACSL1, ACSL4, ACTR2, ACVR2A, ADAMTSL3, ADGRA2, ADGRL1, ADGRL2, ADO, AEBP2, AFF1, AFF4, AGK, AHCYL2, AK4, AKAP11, AKAP6, AKIRIN2, AKT3, ALOX12, ALX4, AMMECR1, AMMECR1L, AMOTL1, ANKIB1, ANKRD28, ANKRD34C, ANKRD44, ANKRD49, ANKS1A, ANO3, ANP32E, APLN, APPL1, AQP11, ARFGAP2, ARFGEF2, ARHGAP20, ARHGAP32, ARHGAP5, ARHGDIA, ARHGEF9, ARID4A, ARL2, ARL3, ARMCX2, ARPP21, ASH1L, ASPH, ATG13, ATG14, ATG9A, ATP13A3, ATP1B4, ATP2B2, ATP2C1, ATP6V1B2, ATP7A, ATXN1L, ATXN2, ATXN7L2, ATXN7L3, ATXN7L3B, AXIN2, B4GALT1, B4GALT3, BACE1, BACH2, BAG4, BAG5, BCL2L2, BCL7A, BCR, BDNF, BFAR, BHLHE41, BMPR1A, BORCS6, BSDC1, BTAF1, BTG2, BTLA, BTRC, C11orf58, C11orf68, C1QL3, C1orf21, C2orf42, C5orf63, C8orf58, CAB39, CACNA1E, CACNB1, CALU, CAMSAP1, CAPN6, CAPRIN1, CAPZA2, CARD10, CARM1, CASK, CASZ1, CAVIN3, CBFA2T3, CBL, CBX2, CBX4, CC2D1B, CCDC28A, CCDC6, CCDC85C, CCDC88A, CCDC88C, CCN4, CCND1, CCND2, CCNE1, CCNT2, CCNYL1, CD164, CD28, CD2AP, CDC14B, CDC25A, CDC27, CDC37L1, CDC42, CDC42SE2, CDCA4, CDK1, CDK12, CDK17, CDK19, CDK5R1, CELF1, CEP350, CERS6, CERT1, CFAP45, CHD2, CHD6, CHEK1, CHIC1, CHMP5, CHORDC1, CLCN4, CLCN5, CLDN12, CLDN2, CLOCK, CLSPN, CNOT6L, CNTNAP1, COBLL1, COL12A1, COL24A1, COP1, COPS2, COPS7B, CPD, CPEB2, CPEB3, CRIM1, CRKL, CSDE1, CSRNP1, CTBP2, CUL2, CYP26B1, CYTH3, DCAF5, DCAF7, DCAF8, DCC, DCP1A, DCUN1D4, DDX3X, DDX3Y, DEDD, DEF8, DELE1, DENND1B, DENND2C, DENND4A, DIAPH1, DIXDC1, DLL1, DLL4, DMTF1, DNAJB4, DNAJC25, DNAJC3, DOLPP1, DPY19L4, DRD1, DSEL, DYNC1LI2, DYRK1B, DZIP1, E2F7, EDA, EDAR, EGLN1, EIF2B5, EIF2S1, EIF3A, EIF4EBP2, EIF5A2, ELK4, ELL, ELL2, ELMO2, ELMOD1, ENAH, ENTPD7, ENTREP2, EPB41L1, EPB41L4B, EPHA1, ERC2, ESPN, ETFRF1, ETNK1, EXTL3, EYA1, EYA4, EZH1, FAM110C, FAM117B, FAM120A, FAM133B, FAM76B, FAM91A1, FASN, FAT4, FBXL20, FBXO21, FBXW7, FCHSD1, FERMT2, FGF2, FGF7, FGF9, FGFR1, FHIP2A, FKBP1A, FKBP5, FLT3, FNDC3B, FNDC4, FNIP1, FOXK1, FOXO1, FOXP1, FRAT2, FRYL, FSD1, FZD10, FZD4, G0S2, G2E3, G3BP2, GABARAPL1, GABPA, GALNT1, GALNT13, GALNT7, GAN, GATAD2A, GCC2, GGA3, GHR, GLUD1, GNA12, GNAI3, GNG12, GOLGA1, GOLT1B, GORASP2, GPAT4, GPATCH8, GPBP1L1, GPN1, GPR63, GRAMD2B, GRIP1, GRK3, GRM7, GSTCD, GTPBP1, HAPLN1, HAPSTR1, HAS2, HELZ, HEPHL1, HMBOX1, HMGA2, HNRNPA3, HNRNPH2, HOXA10, HOXA3, HOXB7, HPCAL4, HPSE, HPSE2, HSPA4L, HSPG2, HTR2A, HTR4, HUWE1, IDH3A, IGF2R, IHH, IKBKB, IL10RA, IL13RA1, ILDR2, INSR, IP6K1, IPO5, IPO7, IPPK, IRAK2, IRF2BPL, IRF4, ISLR, ISOC1, ITGA10, ITGA2, ITPK1, JAG1, JAK2, JARID2, JPH1, KATNAL1, KATNB1, KBTBD2, KCNAB1, KCNJ2, KCNK15, KCNN4, KCTD1, KCTD8, KDSR, KIF1B, KIF21A, KIF23, KIF3B, KIF5A, KIF5C, KL, KLHDC8B, KLHL18, KPNA1, KPNA3, KRTAP11-1, KY, LAMC1, LAMTOR3, LANCL1, LARGE2, LATS2, LCOR, LCORL, LDLRAD3, LITAF, LMAN2L, LMO3, LMTK1, LMTK2, LNPK, LRIG1, LRIG2, LRP1B, LRP2, LRP6, LRRFIP2, LRRK1, LRRN3, LSM11, LUZP1, LUZP4, LYPLA2, MAMSTR, MAN1A1, MAP2K1, MAP2K3, MAP3K20, MAP3K4, MAP3K9, MAP4, MAP7, MAPK1IP1L, MAPK6, MAPRE1, MBNL2, MED1, MED26, MEOX2, MEX3C, MGAT4A, MIER1, MIER3, MIGA1, MINDY2, MIPOL1, MKNK1, MLLT6, MMD, MRAS, MTCH2, MTMR3, MTMR4, MTPAP, MXD1, MYB, MYLK, MYLK4, MYO1C, MYO5A, MYRIP, MYT1L, N4BP1, NAPG, NAV1, NBR1, NCS1, NECTIN1, NEDD1, NEURL1B, NF1, NFATC3, NFIL3, NFRKB, NHLRC2, NIPAL4, NISCH, NKD1, NLRX1, NOL4L, NOTCH2, NPTX1, NR2C2, NRG1, NRIP1, NTRK3, NUAK1, NUFIP2, NUP210, NUP50, NXPH1, OGT, OMG, P3H2, PABIR1, PABIR2, PAFAH1B1, PAFAH1B2, PAK2, PAK5, PAPPA, PAQR3, PARM1, PAX3, PAX7, PBX3, PCBP4, PCDH17, PCDH9, PCDHA1, PCDHA11, PCDHA12, PCDHA13, PCDHA2, PCDHA3, PCDHA4, PCDHA5, PCDHA6, PCDHA7, PCDHA9, PCDHAC1, PCDHAC2, PCGF5, PCMT1, PDCD6IP, PDIA6, PDIK1L, PDK4, PELI2, PEX13, PEX5, PFKFB4, PGM2L1, PHC3, PHF19, PHF20, PHF21A, PHIP, PHKA1, PHLPP2, PID1, PIK3R1, PIM1, PIP4K2A, PIP4P2, PISD, PJA2, PKIA, PKP1, PLA2G15, PLAG1, PLEKHA1, PLEKHA5, PLEKHH1, PLPP1, PLPP3, PLRG1, PLSCR4, PLXNA2, PNISR, PNPLA6, POLR3F, POPDC1, PPFIA2, PPM1A, PPM1D, PPM1E, PPP1CB, PPP1R11, PPP1R3A, PPP1R9A, PPP6C, PRDM4, PRKAB2, PRKAR2A, PRKG1, PRR12, PRRC2C, PRTG, PSKH1, PSMA5, PSMC4, PSME3, PTEN, PTH, PTHLH, PTPN1, PTPN3, PTPRD, PTPRJ, PTPRN2, PTPRR, PURA, PWWP2B, PYM1, RAB11FIP2, RAB9A, RAB9B, RAD23B, RAF1, RAN, RAP1A, RAP2C, RAPGEF2, RARB, RASGEF1B, RASSF2, RASSF8, RBBP6, RBM12, RBM12B, RBM24, RBM6, RBMS1, RCOR3, RECK, RELN, RETREG2, RGMA, RIC1, RICTOR, RIMKLB, RIPK4, RNF138, RNF144B, RNF217, RNF222, RNF24, RNF41, RNF43, RORA, RORB, RPRD2, RPS6KA3, RPS6KA6, RREB1, RS1, RSBN1, RSPO3, RTF1, RTL3, RTN4, RUNDC3B, RUNX1T1, RUSC1, SALL1, SALL4, SAMD4A, SBNO1, SCAF11, SCN3A, SCN8A, SCOC, SEH1L, SEL1L3, SELENOI, SEMA3A, SEMA3D, SEMA5B, SEMA6A, SEMA6D, SENP6, SEPTIN11, SERBP1, SESN1, SETD3, SGK1, SH2D2A, SH3BGRL2, SH3GL2, SHISA7, SHOC2, SHPRH, SIAH1, SIDT1, SIDT2, SIPA1L2, SIRT4, SIX4, SKI, SLC11A2, SLC12A2, SLC13A3, SLC1A1, SLC20A2, SLC24A1, SLC25A43, SLC30A4, SLC36A1, SLC39A10, SLC39A9, SLC41A2, SLC4A4, SLC4A7, SLC4A8, SLC6A4, SLC7A11, SLC7A2, SLC9A6, SLC9A8, SMAD2, SMAD3, SMAD5, SMAD7, SMPD1, SMURF1, SMYD4, SNCG, SNRK, SNX1, SNX16, SOBP, SOCS6, SON, SORBS1, SORCS1, SOS2, SOX6, SP1, SPEN, SPRED1, SPRYD3, SPSB4, SPTBN2, SPTLC1, SRPRA, SRSF1, SSR1, ST8SIA3, STAT3, STIM1, STK33, STK38, STOX2, STRADB, STX17, STX1A, STXBP1, STXBP3, STXBP5, SUMO3, SUPT16H, SUZ12, SVEP1, SWAP70, SYDE2, SYNDIG1, SYNJ1, SYNRG, SYPL1, SYS1, SYT4, TAB3, TACC1, TAF4, TAOK1, TARBP2, TBC1D15, TBC1D20, TBL1XR1, TBP, TBPL1, TFCP2L1, TFDP2, TGFBR3, TGIF2, THSD4, THTPA, TLCD2, TLE4, TLK1, TMC7, TMCC1, TMEM100, TMEM121B, TMEM135, TMEM154, TMEM33, TMEM41B, TMEM9B, TNFSF13B, TNPO1, TNRC6B, TPPP3, TRAF3, TRAF6, TRAK1, TRAK2, TRAM1, TRANK1, TRIM33, TRIM35, TRIM66, TRPA1, TRPS1, TSC1, TSPAN18, TSPAN5, TSPYL2, TTC14, TTN, TUBA1A, UACA, UBE2I, UBE2J1, UBE2Q1, UBE2V1, UBE4A, UBE4B, UBFD1, UBL3, UBN1, UBN2, UBR3, UBXN10, UHMK1, UNC13A, UNC80, UPF3B, USP12, USP14, USP15, USP25, USP3, USP31, USP42, USP48, UTP25, VAMP1, VAPB, VAT1, VCF1, VEGFA, VMA21, VPS26C, VPS33B, VPS4A, VSNL1, WAPL, WASL, WBP11, WDR26, WDR47, WDTC1, WEE1, WIPI2, WNK1, WNT3A, WNT7A, WWC1, XPO7, YIPF6, YTHDC1, YWHAH, YWHAQ, ZBTB10, ZBTB33, ZBTB34, ZBTB39, ZBTB43, ZBTB44, ZBTB46, ZBTB9, ZCCHC2, ZCCHC3, ZFHX3, ZFHX4, ZKSCAN1, ZMAT3, ZMYM2, ZMYND11, ZNF275, ZNF362, ZNF436, ZNF449, ZNF518B, ZNF609, ZNF622, ZNF654, ZNF691, ZNF81, ZNRF2, ZNRF3, ZSWIM3
